Source: Rummagene, which extracts columns of genes from supplementary tables. Genes are given as human symbols even where the study used another organism, and not in the table's order.

Genes (16): RP1, CACNA1F, IDH3A, CDH23, MYO7A, ABCA4, NR2E3, FLVCR1, CRB1, CNGB3, PROM1, GUCY2D, KIF11, BBS4, RP2, RS1
Column: iovs-65-10-40.nxml-Table_3-Causal_Gene

Genes (61): KCNV2, AIPL1, VPS13B, NRL, NPHP1, CLRN1, CERKL, NR2E3, CHM, RS1, CRB1, POC1B, CEP83, TRPM1, CABP4, RGS9, PDE6B, RPGR, SPATA7, CNGB1, RP1, NYX, MYO7A, SNRNP200, LRAT, BEST1, CEP290, CFAP410, CRX, MKKS, BBS4, PROM1, BBS5, IFT140, BBS1, ALMS1, COL18A1, RPE65, CEP250, TULP1, CNGA3, GUCY2D, RHO, CFAP418, COQ2, CDH23, RDH12, EYS, ABCA4, USH2A, PDE6C, RPGRIP1, NMNAT1, PRPF31, CNGB3, IQCB1, CNGA1, RP2, FLVCR1, PDE6A, CACNA1F
Column: iovs-65-10-40_s001.xlsx-Sheet1-Gene

Paper: PMC11361385
